Paper: PMC12204033
Gene lists read by software from the paper's tables and supplementary files (Rummagene). Names were converted to human gene symbols, whatever the organism studied; row order is not kept.

Column: yjbm_98_2_203_s01.xls-Table_S1_Diet-Mapped_Gene
Genes (117): SOCS3, DHRS3, LUZP1, ZNF267, TOP1MT, CAP2, SLC38A10, FOXA2, MYC, SLC16A3, MGRN1, POLR3GL, BHLHE41, CLIP2, NTN1, PRRX1, F2RL3, BCL3, PIP4K2C, FADS2, B3GNT7, WRAP73, POR, SKIDA1, PRKAR2A, CACNA1A, MLNR, AHRR, CBFA2T3, SYT1, WEE1, SEMA5B, MARK2, CACHD1, MYOM2, UNC93B1, SORBS1, ZC3H14, TRAF3, ARID5B, FAM50B, NCDN, CYFIP1, SEL1L, TIMP2, FAM78A, ASPRV1, ALDH3B2, GLI1, PAWR, HOXB9, MBP, VMP1, SEC14L1, CYRIB, PPP1R14C, OAF, ABR, DNAJB6, WNT5B, RBM26, TRPS1, TRPM3, COL24A1, MYO1E, CXCR2, MTURN, MYH6, GABBR1, PYCR1, FRMD8, GPM6A, CLMP, HDAC4, NMUR1, PIMREG, DDRGK1, TOX, TXNIP, LYN, CD55, CPT1A, SEMA3C, MARCHF1, GFI1, BRD2, PPP1R13L, C3orf70, SYTL3, CDC42BPB, ZNF527, PLEKHM1, PRDX1, LINGO3, PLCD1, DIO1, PRMT1, RALA, FOSL1, LCN8, MAST4, WDR27, ELOVL5, NFASC, MARCHF10, SACK1D, UGT8, PRDM16, TOM1L2, SLC29A3, FAIM2, ATP5PD, OTX1, PHOSPHO1, PHGDH, PRF1, METTL16

Column: yjbm_98_2_203_s02.xls-Table_S2_Metabolite-Mapped_Gene
Genes (57): OR4K2, GRM8, APC2, MYLIP, MAP2K3, FADS2, FAM24A, FOXA2, APOA5, SYNGAP1, NDUFA13, DYRK2, USP29, PFKFB4, TPM1, TTYH1, SREBF2, RARA, CEBPB, KRT28, CCDC9, DHCR24, AHRR, DDOST, TXNIP, ABCG1, SCARB1, UGT2B15, VMP1, SREBF1, SLC7A11, CPT1A, FIS1, DOK1, APCDD1L, FADS1, F2RL3, SLCO2B1, GFI1, SLC25A22, ALPG, EBF3, SCD, SLC1A5, NOXO1, TRIM61, OR1A2, PHGDH, DEFB116, HERC3, DRC5, MYO5C, TXLNA, PHOSPHO1, POU6F2, GSG1L, QTRT1
